Paper: PMC6788726
Source: Rummagene, which extracts columns of genes from supplementary tables. Genes are given as human symbols even where the study used another organism, and not in the table's order.

Column: supplementary_tables_mjz025.xlsx-Table_S3-Table_S3_Validated_genes_and_their_primer_sequences_by_real-time_RT-PCR
Caption: Click here for additional data file
Genes (8): SCD, HLA-DQB1, FCGR2B, CDK4, FGR, DOCK2, MMP2, COL5A1

Column: supplementary_tables_mjz025.xlsx-Table_S4-Unnamed_1
Caption: Click here for additional data file
Genes (1400): ALOX5AP, TGFB1I1, KRT6A, LAT2, RCC1L, PMEPA1, LRTM2, SMPDL3B, GIMAP4, RTN1, TMC4, CCN1, RGS2, FCGR2A, DUX1, KCNAB2, AQP7, TMEM190, SOD3, SPATA3, FGD2, RBMS3, SECTM1, OR4N4, KANK1, IL1B, TAAR9, FCER1G, MFAP2, PDZK1IP1, ASGR2, RELT, DNM1, GAGE4, BCL2A1, PGF, OR5C1, EPHA1, MFRP, FOXA2, NFKBIA, MXRA7, PER1, MVK, MT1M, SLCO4C1, PTK2, CALD1, CNOT12, KRTAP21-1, EPB42, FA2H, SPAG9, ITGA2, RASGRP1, TNS4, TMEM176B, ATP2C1, EHD2, TSPAN3, SLC23A1, PROM2, PCNA, SLC45A2, OAS3, SBSN, UPK1A, PON2, MASTL, SVIL, IKZF3, HMGCS1, CD79B, TCEAL8, STC1, HSPA6, RGS1, CXCR2, MAPK15, VPS26A, NR2E3, DESI2, THSD4, PYHIN1, WNT9B, LST1, AIFM3, PALM2AKAP2, GHRHR, NLRP12, KCNJ4, CEACAM1, CLDN19, IRAG2, FCRLB, GJC1, RGS11, ZEB2, CSRNP1, ARL1, KLRC3, OR9I1, NFAM1, PSG11, OASL, ACSM2A, HBZ, MX1, TRIP13, LOXL2, CCDC80, CBY1, KRTAP5-3, CYP2D6, FIBCD1, HSPG2, ETV3L, FCRL6, CARD10, RPS27L, C1orf216, KRTAP1-1, GAPT, MUC7, KRTAP8-1, KRTAP9-3, DOK4, ZMAT3, SPINT2, SLC31A2, CACNA1H, CAVIN1, BCAM, PSTPIP1, HBS1L, MYO1D, SIGLEC10, IPO5, HTR6, TMEM97, GPRC5A, C1orf162, TLN2, MAFB, GTF2E2, ZNF562, SNTB2, KLK9, TUBB2A, KNDC1, KCNH4, DBH, BCAN, CBS, MSMO1, APOBEC3A, NID1, FOXM1, NUDT9, BMX, GJC3, SCRN1, KYNU, ATAD3C, TSPAN5, CCL25, CEL, GSTA3, OBP2B, FSCN1, MAF, TCL1A, CYP4A11, PLAU, RAP1GAP2, LYPD4, GART, SOST, KRTAP13-1, CEBPA, ADAMTS1, TMEM98, KRTAP9-8, RAB11FIP3, FADS1, LGALS12, PRSS38, PCGF2, SIRPB1, KRT17, LYZL4, USP15, MORF4L2, GZMK, MTCL1, PRODH, HCST, ARHGAP9, CCR1, HSD17B4, TGM2, DLG5, C1QA, SPINK7, PYCR1, EIF4G1, GZMA, C10orf71, LAT, OR2AT4, CTAG2, SC5D, DDR2, DUSP1, HK3, BLNK, NEUROD2, DYNC2I2, SHC3, TPM2, ADAP2, MEIS3, PHLDA1, LDLR, SIRPB2, SPOCK2, TGFA, MDGA1, TNNI2, PPIC, MMEL1, OAS2, LOX, SCN5A, SFTPC, PCSK9, VNN2, CDC42SE1, B3GNT3, SGCB, SCRT2, FNDC3B, ACP4, KRTAP19-1, RASA4, HACD1, TNFSF13B, HRH3, GSTA1, ATP2A3, SIX1, BMP1, PTPRN, ORM2, TOB2, CSF3R, OR2T29, VIRMA, KCNJ9, TRIP10, NCF4, C1QB, CPT1C, OR8A1, BST1, STEAP3, TUBB3, ARHGAP42, GPR17, RFPL3, ROR2, FBXO17, CELA3B, ERAS, CIDEB, EFNB2, SPN, DEFB124, C1orf94, ACBD6, FBLN1, C1QTNF5, MICALL2, PEAK3, CSF2RA, BHLHA15, EPAS1, LAG3, RANGAP1, CFL2, ISG20, RNF130, FUOM, EDAR, ELN, UPK2, DPEP2, MYH14, TMEM121B, SMCO4, NFIB, SLC29A1, FBLIM1, NEUROG3, SREBF1, SLC35G5, LPAR2, HOXC12, CCL2, MMP15, BPI, C1orf210, TCFL5, TJP2, HNF1B, SPOCD1, FUT8, LDB2, TNS1, SEC22C, SKAP1, DPYSL3, FNDC4, HLA-A, TMEM266, GALNT7, FKBP10, SPATA31A7, MAP1LC3B, EXT2, MS4A7, LCE1F, EMP1, GNG13, UQCC2, OR52K1, CRYBG2, OCRL, FAM47C, GIMAP8, MCM4, NQO1, ANKRD13C, P4HA2, KIR3DL2, ISLR, DUX4, MX2, GPR139, LAMB2, LILRA6, MROH2A, LYZ, GZMB, OR10H1, IRAK3, OTX2, TGFBI, EVI2A, TMEM270, CKAP4, COX8C, SSB, CA14, INMT, DNPH1, TMEM71, PRC1, RECQL, VWA5B1, COX7A1, PLK5, WFDC10A, TEAD2, CT47A11, TACR2, EIF5B, TAC3, SYDE1, ZNF467, PRKAG2, HOXB5, TAAR5, COL20A1, HARS1, H1-1, HOMER2, CNKSR3, NUAK2, PRKCQ, PROC, MS4A6E, RRBP1, SIGLEC7, NFE2L1, PGLYRP4, PTK6, MEFV, IFIT3, ARHGAP17, LARP6, DHCR7, CHRNB4, APOL6, MDK, PRSS23, LAMA1, NPEPL1, ADGRE3, CDKN2A, AMER2, ADCY7, ARMCX2, AGTRAP, CYP1A2, DIP2C, PSMB8, CCL3L3, COX6B2, PKD2, PHOX2A, FCN1, TMEM273, NCR1, CEACAM3, LMOD1, CCDC88B, RASL12, CPA1, DDB1, VIPR1, HTR3A, CKLF, PLB1, EMP2, OR4N2, PRSS3, NRP1, GPR50, PCDHGA7, FPR1, CCDC8, GAGE8, TMEM176A, PIP4K2A, MPO, DNAAF1, MCC, DUSP15, FADS2, FOXD4L1, GAS6, HSPB7, HPSE, CYTH4, UTP3, CD53, RRM1, CCL3, MINDY3, PLOD1, OR56A4, BNIP3, B4GALT2, UGT2B10, SCGB1C1, ANO10, IFI44L, CCT8L2, PAX6, ITPRID2, ATP1B1, CATSPERG, BTK, LGMN, OXCT1, CTLA4, MEDAG, IL1RN, UPK3B, PLXNB1, ARHGAP25, UGT3A1, BEX3, KRTAP10-5, LARGE2, CD300C, C1QTNF9B, VN1R4, DLX2, GPC1, LRIG3, KRTAP1-3, IGF2BP2, SPARC, PNP, PSG1, GPR176, MAGI1, PCDHGA1, LRRC59, CNGA3, MASP1, SUSD3, CD163, HILPDA, TMIGD2, RASSF4, NRP2, ROBO4, SH3BP2, KRTAP10-6, PACSIN3, TSPAN9, OR4D1, ZAR1, TXNDC5, EN2, ZMYM4, MMP2, KEAP1, OR51D1, ATP4B, DNAAF5, RNF125, CD177, TNFSF12-TNFSF13, KRTAP5-2, RET, TNFSF15, UGT1A10, NBL1, ZNF253, KRTAP12-1, GATA4, SMR3A, CATSPER1, GSTA4, SLCO5A1, ELL2, CTDSPL, ACTG2, RENBP, MRPL13, RNF114, TNFSF8, OR2S2, KLRB1, HLA-DOB, MYL4, TNFRSF13B, TUBG1, RAB11FIP5, BCL2L2, OPRPN, CTTN, C22orf31, NDUFS5, KCNMB1, EMC1, DTX1, CCDC33, OBSCN, NHSL3, PCYT2, GDF15, REG3G, RABGAP1L, SCD, MANSC1, NES, AHNAK2, SPART, ITGB1, CLIC6, OR10H5, NFE2, KIR2DL5A, MXRA8, SIRPG, CD96, SLITRK3, DGKZ, CHI3L1, IMPA2, FAM163A, SLC34A1, IPCEF1, CIMAP1B, RIPPLY3, TCEAL4, MBP, GPR18, USP17L2, SPATS2, GBE1, TSPY4, H1-0, CTAG1A, GAGE5, CD300E, TUBA1A, TAC4, BRD8, TNNT1, F2R, DDAH2, SCARF2, CLDN11, KLHL6, PSMD2, CD276, CD22, AHSP, OR7A5, PTX3, CXCR1, CMTM5, GRIK5, RNASE6, FGL2, TMC8, PSG8, LRRC32, LRRC25, MYO1C, LHFPL2, EFNA1, CELA3A, RHO, TNFRSF10D, KCNA5, C20orf141, TP53I3, NINL, ONECUT1, CPNE7, WFDC5, ZFPM2, LINGO1, TRA, CD2, S100A13, KIF25, FCGR2B, CYP27A1, FITM2, WLS, HBA2, LRRC2, CALU, BRSK2, MECOM, VCF2, XCL1, KLC1, PCSK6, RNASE2, EPB41L5, MRC2, FN1, CSAG2, CHRM3, ARHGEF5, ZWINT, PRAMEF25, DOLK, THBS1, ADRA1B, TTLL2, PTK2B, SSX1, PLCB2, PSMB5, PKIG, DOCK2, PLPP2, TRPV6, COL8A1, KIR2DS4, LY86, GFI1B, FBXL7, CPPED1, HOXB1, LGALS2, LEO1, FBP1, CRIP1, SMARCA5, FAM171A1, CYP17A1, CREB3L3, TMEM184A, MCAM, OR2M3, VCAN, LRRFIP2, PNKD, KLRD1, GDF5, CTNND1, LILRA2, SLC30A7, NXN, EI24, DUSP2, ADAM8, LRP5, SPNS2, SLA2, LCE4A, PRDX4, FOSB, AKAP14, ETV5, PARVA, AMELX, TACR1, RSPO1, CDC42BPB, CREB3L1, XCL2, PDIA5, IRF5, SORT1, TRPV5, BCAR1, CD6, ITGB5, TMEM54, FOXD4L6, FCER2, GNA15, PRDM7, BATF, SNCA, CYP46A1, IGSF3, P4HA3, TYMP, PRDX1, CGB5, CDA, MTNR1B, CIMAP1A, OR2M2, C1QC, IGLL1, MSRB3, IRF7, IGL, CXCL8, HLA-DQB1, TMEM106C, LCE1E, COL5A1, KIF7, TXNRD1, TNFAIP3, CDK4, SCRT1, PRSS21, TAX1BP3, KRTAP6-3, PPBP, SMTN, FKBP9, GIPC1, MPZL1, ANGPTL2, RALA, ARVCF, ZNRF1, SERPINA1, AIF1, NUDT4, IL7R, S100A16, F7, OCIAD2, KRTAP9-4, CLEC1B, GFM1, APBB1IP, CCL14, OR4C46, S1PR5, PLAC8, COL27A1, TNFSF10, INHBA, MGLL, TCEAL9, SPATA32, ITK, LMNA, SUGCT, KLK5, ADGRE1, MGST3, C5AR2, DSPP, PILRA, KRTAP10-12, TNP2, AMOTL2, TREML1, RHOD, KRTAP6-1, ZNF506, CSNK1A1, OTULINL, CERCAM, ACLY, TENT5A, SSTR5, NCR3, PDCD1, MXD1, SPRR2F, CNFN, TNFRSF13C, GPRIN3, HECTD1, OR10G7, PLK1, SPEM1, PSG3, EPHB4, ASAH1, TGM4, SAMHD1, NRG1, HSD17B7, MS4A6A, DYSF, FHL2, IRF4, PALLD, HLA-F, PXDC1, CTR9, TXN, CD46, MUC21, KCNH2, SS18L1, RAB20, GJA4, FBXO22, MS4A15, CUL4B, DHX29, RCSD1, ARHGEF35, ABO, ARHGEF28, PTPRF, SASH1, NLRP3, TNFRSF19, KRTAP4-12, NDUFS4, CARD14, COL4A6, CD27, CFP, NDUFA8, RGS6, COL4A2, SEC22A, STMN1, HSPB1, DOC2A, OR56A1, NDRG2, BCL6B, RTP5, NPAS2, TOMM34, FDXR, NR4A2, HMCN2, SACK1D, PRTN3, DCHS1, YJEFN3, CAMK2N2, GRAP2, RTL8A, LZTS2, WNT10A, TLR1, BCL2L11, OR4M1, OR4F29, KLK2, TRH, NSDHL, TXNDC9, NFKBIZ, ZNF683, CBX1, ZNF282, DHCR24, MXRA5, TM4SF1, HSPH1, OR2F1, CDSN, CACNG7, DEFB125, MYO7B, HBB, RNASET2, BDKRB1, MAPK12, TTYH1, BOK, CCND1, CRK, MS4A14, UCHL3, ALOX15, ECI2, RDM1, OSCAR, TBC1D26, CREB5, RBPMS, CXCR3, GPR183, OSM, MYD88, CPLX3, FABP6, ATIC, OR2T35, NCF2, CD300LF, XPR1, FOXE3, LRP6, KLC3, NANOG, CYP2B6, OR1I1, ZIC5, PHOX2B, SPRR2A, TNFRSF10B, LRRC56, PDE6G, GPR152, KIR3DL1, SLC18A1, CACNG3, COL4A1, HCAR3, ODAD1, OAS1, GZMM, RGS4, CST7, PCDHGC5, NHERF2, PITX1, MMP14, IL17RA, TCEAL1, CLEC18B, MAP3K8, PCDH1, CGB8, MCEMP1, GIMAP2, TPSAB1, ALOX15B, OR2M5, SLC25A51, SLC9D1, CSRP1, OR52L1, RAB3B, PTAFR, F13A1, MEI1, DLX3, CDH3, SERPINF2, CAV1, KLK1, SORL1, LTF, KLK14, LIM2, IGF2BP3, GALNT16, UBE2C, BZW1, CNPY1, CACNG6, TNFRSF12A, SLC38A2, TBXAS1, SPRR4, TPSD1, FOXH1, HAND2, HLA-DMA, CXCR5, EXOSC3, OR4M2, NDST1, HVCN1, ADGRF5, DOCK8, GAGE2E, MMUT, KCNG1, TTC9B, COX4I2, RBFOX2, RBM47, BCAR3, HOXA4, ISL2, EHD4, USH1C, CDK5R2, OR8S1, ACSL5, TUSC1, AEBP1, TDRD10, FASN, KRTAP1-5, MYO1B, GSTM5, ALDH1B1, SQLE, RUNX1T1, SLC39A14, KRT18, ORM1, DAPK3, EXD2, GPAT4, GPA33, LHX6, TRIB1, KIRREL1, STK17B, KRTAP9-2, KIFBP, UAP1, LGALS1, GRHL3, COL5A2, SPRY4, PRAMEF4, EML1, HSPA4, KRTAP20-3, FGFR1, ASCC1, CSDC2, CDH23, GCH1, HR, PCDHGA3, MYOF, KCNB2, DAB2, CAVIN3, PLK2, TUBB1, PCBD1, PDGFB, ABI3BP, BIRC5, CD1C, TXNDC2, FOS, SYTL3, ARMC9, IFNA21, PHLDA2, OR8K3, ADIRF, TMEM158, SEMA4A, GABRR2, KRTAP4-7, TMEM8B, PAMR1, NFKBID, ADGRE2, PRDM11, ALAS2, RHBDF1, LYN, GOLGA6L1, UGT2B7, TK1, LMX1B, ERVW-1, CCDC177, CLEC12A, RAB13, APOL4, DAG1, CGB7, OR10H3, TPSB2, COPB2, TP53INP2, MAGED2, ASCC3, HBD, OR2T11, LAMP1, CCL3L1, OR4Q3, SH2D5, CTXN1, RAI14, FOLR2, C1QL2, OR2H2, RCOR2, STAC2, ZMYND11, ERAP2, IQCF2, SARDH, LTB4R2, PGLYRP1, KRTAP3-1, GPBAR1, TUBB6, VAT1, CACNA2D3, SPATS2L, COL6A1, OR11G2, TOP2A, KRT6C, OR1E1, BGN, TNF, FADD, NEK6, CCDC183, FAM117A, KIR2DS2, SEMA3F, RTBDN, SYT7, CD248, CALHM6, CSE1L, LAPTM4A, PEA15, UBTD1, MFGE8, AQP1, GNLY, A1CF, IGFBP2, KDELR2, KRTAP5-1, CDCP1, CD101, NPFFR1, CD86, FLT4, IGFBP6, SLAMF7, C16orf78, GRIK2, HRH2, CTRL, TPM1, PDZD4, ATG2A, TREML2, FLNC, GPR161, AQP2, OR13F1, APC2, TIPE2, OR8G1, TSPAN6, SCARA3, PROKR1, RXFP4, CD34, KIFC3, PTPRK, ARF4, SPIRE1, SLCO4A1, CRYZ, DSTN, SOX4, NPL, LILRA3, SLA, UFSP2, KIR2DL4, PCDHB13, PRELP, NCKAP1L, GCOM1, PI3, TRPM4, CD83, MYCL, ADGRG3, ABLIM3, ICAM2, DMKN, PDLIM7, ADAMTS2, VENTX, CDC20, NAPSA, RRAS2, PPP1R3F, PLXNA1, OR2T5, RGS14, DEFA1, NNMT, NR2F2, KRTAP10-1, CASP1, SERPINE1, CCT2, HSD17B14, CLEC4A, NALCN, OBSL1, CD14, SPRR2G, PRM2, STXBP1, CETN2, OR6S1, NME1-NME2, BACE2, TPPP3, CELF2, TACC1, SNCAIP, CSN2, HCAR2, ATP6V1C2, SPDL1, KRTAP5-8, SFN, CENPF, SRPX2, LTA, CYP51A1, MRPL17, REG4, HLA-DMB, LINGO2, TEX13A, ADAM33, PF4, AGAP2, RGL1, RLN3, BTN1A1, GNA11, NLN, REXO2, APOBR, TNPO1, FDFT1, POU2F2, ITGA3, GRB10, MNDA, BCL6, FAM110A, PRSS2, HYAL2, FZD4, DBN1, IGDCC3, FADS3, CSAG3, SELENOM, GNG12, LYNX1, KRTAP13-2, LTBP2, FMO3, ZNF664, CMTM2, KRTAP19-3, PKLR, TYMS, TIMD4, COL1A1, CA2, SHC1, TRAM2, ANK1, IER3IP1, CD9, STX11, IL27, PLTP, SPTB, FGR, FUT6, FOSL1, OR10H2, MMP25, SLC11A1, LFNG, MAGED4B, P3H3, HPR, POLH, TRIM47, MPIG6B, KLK11, LCN15, TNPO2, HBA1, ADGRG5, SH3PXD2B, RNASE7, LAMA4, GPRIN1, P3H4, GRIN1, CD36, CAMK1D, ESAM, FITM1, IL16, PSG4, CDC42EP5, KRTAP5-11, HACD3, FOXD3, ZBTB16, IGF1, KCNQ4, ACRBP, MS4A4A, KRTAP10-9, IL6ST, GATA1, LTBP1, RGS3, VANGL2, GGTLC1, PRAM1, TMEM44, ADAP1, IFI35, MT2A, HSPA12B, H3C10, RIPK3, KRTAP17-1, DGAT2, PTGS2, PNMA1, SAA1, EVC, SCARB1, SPDYC, LSS, TRIM58, KIR2DL2, AMOTL1, ASS1, IDH1, AK3, ITGA2B, OLFML2B, TNFRSF18, TSFM, PLAT, NME2, ENHO, SERINC5, TM7SF2, HP

Column: supplementary_tables_mjz025.xlsx-Table_S6-Unnamed_1
Caption: Click here for additional data file
Genes (1401): GRAP2, DUX1, GPRIN3, DOCK8, CXCR2, CKLF, TSPY4, ATAD3C, APOL6, CYP51A1, CTRL, DSPP, CDC42EP5, TMEM158, ETV3L, SEC22C, HOXB5, TTYH1, KLK11, TMIGD2, FGD2, MYO1B, EIF4G1, CHI3L1, SAA1, PRDM11, TMEM54, TNFRSF19, LY86, GRIN1, RXFP4, FAM117A, HNF1B, HR, LCE1E, KRTAP9-8, PLAU, BLNK, NDUFS5, LDLR, RAB11FIP5, A1CF, KCNG1, HPSE, CCL3L1, KRTAP13-1, XPR1, CREB5, GALNT7, LTBP2, FKBP9, SPATA32, ZMAT3, HECTD1, ANK1, TTC9B, DEFA1, ATP4B, APOBR, ZWINT, NES, CLDN19, RLN3, ARF4, MBP, CD53, NCR3, GRHL3, HP, SLC45A2, USH1C, PNP, TCEAL9, IRF5, CAVIN3, RABGAP1L, IPO5, CD300LF, SEC22A, UPK1A, TUBA1A, IL1B, FBXO22, EPHA1, CACNG7, RHBDF1, TBC1D26, LMOD1, FCRLB, MXRA7, LAMP1, RGS2, OAS2, ITGA2, PXDC1, HAND2, FBP1, GABRR2, SPRR2F, CEACAM1, CDH23, TGFB1I1, TNFAIP3, CREB3L3, RGS14, INHBA, CARD14, TUBB2A, NFKBIZ, KRTAP21-1, KRT6C, NFKBIA, DDAH2, CYP46A1, BST1, KIR2DS4, TPSB2, NUAK2, OR2T29, OBSCN, TMEM97, USP17L2, IPCEF1, SERINC5, ITGA2B, PF4, GNG12, PRELP, FADD, IQCF2, OR1I1, ZEB2, STX11, TPSD1, CCND1, ITGB5, DEFB124, MXD1, PLAC8, KCNJ9, VPS26A, MEIS3, LTB4R2, FCER1G, SNCAIP, OR2M2, OR5C1, OR8S1, C5AR2, AMELX, TCEAL4, FSCN1, COL8A1, SPATS2L, SOD3, KRTAP8-1, MX1, KRTAP10-5, NDST1, GAGE8, CSN2, RALA, LAPTM4A, MPZL1, SGCB, HSD17B4, TM4SF1, ARHGAP42, TP53INP2, PKD2, TMC8, BNIP3, RGS6, CSAG2, NFKBID, PRAMEF25, KDELR2, SMTN, MAGED2, ALDH1B1, FLT4, NAPSA, CDC42SE1, SERPINA1, TUBB6, LILRA6, TAX1BP3, TAAR9, HBA2, CLDN11, LYNX1, SCARF2, APBB1IP, FCGR2A, RIPPLY3, OR56A4, NPFFR1, SC5D, MT1M, FMO3, CLIC6, UGT2B7, BZW1, MMEL1, CA14, OCRL, MS4A14, CIMAP1B, KRTAP10-9, DYNC2I2, KLRC3, GHRHR, RAB11FIP3, BOK, CD300C, DNAAF5, ARHGEF35, MAFB, MTCL1, PSMB8, USP15, ARL1, OBSL1, ACLY, KLRD1, ATP6V1C2, GIMAP2, PKLR, ORM1, FABP6, HACD1, PRSS2, UFSP2, HK3, HLA-DOB, NQO1, DPEP2, GNLY, EFNA1, MCAM, OR4C46, LOXL2, CMTM5, PLAT, OR2M3, TCFL5, SECTM1, IL16, HOXB1, GGTLC1, NPL, TRIP13, TMEM8B, HSPH1, C1orf94, CLEC4A, ACSL5, EHD4, PILRA, SMCO4, PDLIM7, TCEAL1, TTLL2, ADGRG3, MCEMP1, OR2T11, TXNRD1, TGM2, FA2H, NHERF2, NLN, FNDC4, SCARA3, LHX6, NFE2, SPTB, OR10H3, OAS3, CDC42BPB, PROM2, CTLA4, OR52K1, PCDH1, MMP14, TEX13A, DGAT2, SIX1, IGFBP2, MYO1D, NEK6, NHSL3, KRTAP4-7, RNASE7, PTPRF, HCST, PYCR1, VIPR1, MORF4L2, COL4A6, ROBO4, EXD2, TNNT1, AQP2, AHSP, CNPY1, RNF125, DLX2, GSTA4, THBS1, MFAP2, SIRPB1, SEMA4A, PAX6, TACR1, TXNDC5, FAM163A, KRTAP10-1, HPR, LTA, GPAT4, LRTM2, CEL, SPDYC, CCL14, DHX29, NPAS2, RTP5, WFDC10A, RAP1GAP2, FAM171A1, TXNDC2, SPATA3, SRPX2, GPC1, GCOM1, FOXE3, OR7A5, RAB13, UAP1, PCBD1, HTR3A, CLEC18B, DNPH1, ADGRG5, NCR1, COL4A1, AQP1, MRPL13, SPRY4, SQLE, VN1R4, PACSIN3, HSPA12B, CRYBG2, CEACAM3, OLFML2B, IRF4, LST1, STK17B, NANOG, MAGI1, SORT1, NUDT9, HLA-DMA, KCNQ4, TGFA, HSPG2, PSG3, CGB5, RBPMS, CD2, SLC23A1, GAGE5, IFIT3, NUDT4, CD177, KRTAP5-8, ADAM33, CREB3L1, ZNF562, PEA15, CTDSPL, GZMA, HOMER2, HLA-DMB, PHLDA2, UGT3A1, IL6ST, ENHO, CPPED1, LDB2, FBXL7, HILPDA, RAB3B, SSB, SPAG9, SPRR2A, BDKRB1, SERPINF2, PTK2, DAB2, AMER2, MASTL, SPRR4, KRTAP9-2, ASAH1, S100A13, CENPF, LFNG, TRPM4, KLRB1, CD34, CALHM6, TACC1, OR4M1, SPDL1, LRRC59, CELA3B, TDRD10, RELT, ATG2A, OR8K3, POU2F2, FCER2, CTAG1A, KLK14, ZNF683, HSPA4, CTAG2, STAC2, RBFOX2, MROH2A, PROKR1, COL1A1, SFTPC, OCIAD2, MDGA1, PLK2, PKIG, HCAR2, GFM1, TNFSF13B, DUX4, HLA-DQB1, NEUROG3, LINGO2, ARHGAP9, NDUFS4, MS4A6E, AMOTL2, CRYZ, TNPO1, CPLX3, RTBDN, KLK2, CD101, B3GNT3, TMEM71, SLCO4C1, THSD4, OR13F1, FCGR2B, RENBP, HSPB7, SLC11A1, ARHGAP25, VCF2, EMC1, EMP1, HMCN2, FOXM1, GIPC1, OR2F1, EHD2, VAT1, RDM1, PNKD, TACR2, OR11G2, TMEM121B, CXCR1, ANKRD13C, TNF, CYTH4, ACSM2A, BEX3, HMGCS1, KEAP1, MXRA8, FUT8, KLK1, ARMC9, FGR, FOSL1, TRPV5, UCHL3, IL7R, CD9, CASP1, MS4A15, ADGRF5, DBN1, KYNU, SLITRK3, FOXA2, IGL, NRG1, H1-1, TMEM176B, RCSD1, STMN1, PHLDA1, KRTAP5-3, LSS, ITGA3, FGL2, TPPP3, AEBP1, PLXNA1, ZNRF1, PCDHB13, NSDHL, UGT2B10, SLC39A14, KRTAP9-4, PMEPA1, MSRB3, KCNA5, TPM2, VENTX, TNNI2, OR4F29, SHC1, SIRPB2, PER1, ANO10, GJC3, RCOR2, LOX, TOB2, TUBB1, KRTAP12-1, PDZD4, SREBF1, TP53I3, SNCA, BACE2, MAP1LC3B, SIRPG, ACRBP, P3H3, DDR2, KIR3DL2, CETN2, P4HA3, LAT2, LHFPL2, PCSK6, RNASE2, FADS1, NEUROD2, PCDHGA7, PDE6G, OPRPN, GNG13, MYL4, EXOSC3, CCL3L3, TMEM266, RRM1, SFN, PPIC, PRSS38, DSTN, CGB7, NID1, BMP1, LTBP1, LAMA4, LRIG3, PGF, SCRT2, PON2, IGFBP6, MFRP, OTX2, NFE2L1, SSX1, LRRC25, MINDY3, TNFSF8, LAG3, CD96, GALNT16, MSMO1, KRTAP5-2, SCD, MT2A, LRRC56, EDAR, TOP2A, FADS3, NR2E3, REXO2, KLK5, CXCR5, CCN1, SYTL3, KLK9, KRTAP6-3, MGST3, TUBB3, SPIRE1, CCDC183, OR10H1, KRTAP10-6, CMTM2, CCL2, TNFRSF10B, ZNF467, DUSP1, TYMS, XCL2, COL4A2, ZFPM2, KRTAP9-3, TSFM, BTK, PHOX2A, LARP6, CKAP4, DOCK2, PDZK1IP1, CARD10, ONECUT1, MASP1, PRODH, MRPL17, PRKAG2, GSTM5, SACK1D, GZMK, SLC30A7, FBXO17, PPP1R3F, SUSD3, SLCO4A1, TUBG1, CTTN, CSF2RA, CCDC177, TNFRSF18, SAMHD1, CHRM3, CYP17A1, MICALL2, ATP2C1, ASCC1, GPR139, ETV5, AHNAK2, KLC1, MFGE8, FHL2, SMPDL3B, FZD4, CDK5R2, WLS, PCDHGA3, SERPINE1, ATP1B1, H1-0, IL27, DGKZ, IGLL1, FAM47C, CT47A11, MMUT, ARVCF, HACD3, WFDC5, RNF130, TRAM2, ACBD6, APC2, PHOX2B, TNFSF12-TNFSF13, FOXD4L1, PLPP2, CSAG3, RTL8A, FOXD3, TRIM47, PRSS21, CAV1, OBP2B, CACNA1H, ADGRE1, ZIC5, PI3, MTNR1B, KCNH4, ABO, GZMB, SPARC, PRDX1, SOX4, PSG1, NRP1, ADGRE2, MRC2, SKAP1, GPR152, PRTN3, PCDHGC5, SPINT2, PEAK3, CNGA3, YJEFN3, TMEM176A, NRP2, GSTA1, NME1-NME2, TMEM184A, REG4, CCL25, CFP, HLA-A, FAM110A, TOMM34, CSDC2, HBS1L, CPA1, TXNDC9, AIFM3, C10orf71, FIBCD1, SCN5A, OR4D1, TNFSF10, GRIK5, CPT1C, FOS, OR4N4, GZMM, KRT18, SPINK7, BCAN, DUSP15, GART, PTK2B, NINL, LGMN, SMR3A, GATA1, CATSPERG, KAZN, DMKN, SLC35G5, CRK, HSPB1, OR10H5, CYP1A2, NALCN, GRIK2, TCEAL8, PLTP, OR6S1, PPBP, CSRNP1, KRTAP19-3, EML1, HSD17B7, ZBTB16, UPK3B, ORM2, KIFC3, TPM1, GAPT, STC1, BCL6, OAS1, F13A1, RET, DNM1, KRT17, SCGB1C1, LGALS2, HBB, PYHIN1, GAGE2E, MANSC1, BRSK2, GPRC5A, VANGL2, CD248, FDXR, PTK6, SASH1, GSTA3, ZMYM4, ABLIM3, BCAR1, GBE1, VNN2, GDF15, OR51D1, STEAP3, KLC3, SLC38A2, CYP27A1, PAMR1, TRIM58, TREML2, DCHS1, SNTB2, FN1, DAPK3, KRTAP4-12, CXCR3, SVIL, NLRP12, PLCB2, ROR2, FITM1, BCL6B, PDCD1, TJP2, DEFB125, TNS4, LCN15, PSG11, CFL2, ERVW-1, CEBPA, CBS, MGLL, TNPO2, PTPRK, SHC3, KRTAP10-12, COL5A2, CD276, TNS1, DPYSL3, EPB42, MUC7, PCDHGA1, CD27, GPRIN1, RCC1L, MEI1, COL5A1, ESAM, CSE1L, PALLD, PSMB5, SORL1, NCF2, RBMS3, FNDC3B, OR8A1, C1orf216, KANK1, TYMP, COX6B2, ISL2, SS18L1, NDRG2, SPN, AK3, TGFBI, SPOCD1, TNP2, C16orf78, RNF114, PRM2, CACNG6, NR4A2, SPRR2G, OR52L1, GFI1B, GIMAP4, DAG1, RRBP1, KRTAP5-11, HSPA6, RPS27L, TSPAN6, CD22, SLAMF7, DIP2C, PRSS23, OR2S2, PCGF2, CNKSR3, PRDM7, OR4Q3, SLC18A1, MEFV, EMP2, BMX, BCL2L11, CCDC80, DTX1, AIF1, CAMK2N2, TXN, KRTAP13-2, MS4A4A, SCARB1, KIR2DS2, AKAP14, TRIP10, IL1RN, FASN, LYN, PRAMEF4, ERAS, SPOCK2, COL27A1, LYZL4, TNFRSF13B, MS4A7, ZMYND11, TENT5A, PCSK9, GPR176, ATIC, LCE1F, TEAD2, SSTR5, RECQL, CD46, PCYT2, ZAR1, RRAS2, KRT6A, PRSS3, TNFRSF10D, TSPAN5, HVCN1, ELN, COX7A1, LINGO1, ASCC3, LTF, CTXN1, ZNF253, ARMCX2, KCNAB2, CCR1, KIR3DL1, SLC29A1, MS4A6A, TIPE2, HSD17B14, MAGED4B, KLHL6, VWA5B1, CACNG3, P4HA2, LARGE2, BCL2A1, COX8C, MECOM, ARHGEF5, NNMT, PTPRN, LAT, EVI2A, SLA2, GJC1, CSNK1A1, FBLIM1, FGFR1, TPSAB1, NCKAP1L, MYO7B, CDA, CD86, RHOD, CRIP1, BCAM, MCC, CLEC1B, FITM2, HTR6, UQCC2, IFI35, SMARCA5, EPAS1, KCNB2, BHLHA15, LRP6, ADGRE3, MAPK12, ITGB1, OR2M5, ALOX15B, CALU, OASL, RTN1, C1orf210, CD163, DOK4, SLCO5A1, FDFT1, UGT1A10, OR10G7, CD14, IRAK3, OR2H2, CYP2D6, CYP4A11, C22orf31, TSPAN3, KIFBP, GATA4, TNFRSF12A, NFIB, PSMD2, NPEPL1, FUOM, VIRMA, LILRA2, NLRP3, ZNF506, KRTAP1-5, HOXC12, FOLR2, STXBP1, CYP2B6, RGL1, ADAMTS1, KRTAP1-1, CD1C, CXCL8, CELF2, PGLYRP1, MEDAG, CGB8, PIP4K2A, LYZ, OR8G1, C1QL2, SH2D5, DUSP2, RHO, GPR161, COX4I2, GNA11, OR2T5, TUSC1, IRF7, CNFN, FUT6, IFNA21, CDC20, KRTAP6-1, FOSB, SLC25A51, RNASET2, SYT7, LGALS1, BIRC5, KRTAP5-1, CSRP1, SPNS2, OSCAR, DLX3, SEMA3F, TNFRSF13C, MYOF, CATSPER1, ZNF664, CTNND1, GPR18, GDF5, PLXNB1, TRPV6, PGLYRP4, TMEM270, RASSF4, LRRC2, HRH3, MDK, ADAP1, DOC2A, GRB10, TIMD4, SH3BP2, PLK5, HBA1, ATP2A3, RSPO1, SYDE1, ITK, SIGLEC10, CDKN2A, BATF, ASS1, GPR183, HRH2, MAP3K8, PRKCQ, GTF2E2, CCL3, KRTAP19-1, HARS1, PSG8, EN2, FCN1, RGS1, NCF4, HLA-F, AMOTL1, TNFSF15, RBM47, SPART, ARHGEF28, GNA15, CCDC88B, RGS3, LGALS12, LMX1B, TAC3, C1QB, TREML1, MVK, LZTS2, POLH, RASGRP1, CAMK1D, OR4M2, PSG4, B4GALT2, ELL2, CDK4, EI24, GJA4, ITPRID2, SIGLEC7, NXN, CAVIN1, AQP7, GAS6, AGTRAP, KCNH2, OR4N2, DOLK, SLC34A1, COL20A1, ZNF282, RAI14, H3C10, KNDC1, HBZ, CDH3, TMEM44, LCE4A, MPIG6B, RGS11, RNASE6, CA2, CHRNB4, C1QTNF9B, MAPK15, LRRC32, S1PR5, DBH, MNDA, CD83, CDCP1, PRAM1, UPK2, OR1E1, DESI2, RASL12, SPATS2, DDB1, SH3PXD2B, SARDH, HOXA4, PCNA, KRTAP1-3, GPR17, APOL4, KIF25, CCDC8, CACNA2D3, RANGAP1, KCNJ4, ALAS2, C1QC, PARVA, CBY1, CTR9, PTGS2, FCRL6, BRD8, CIMAP1A, SBSN, TGM4, LILRA3, NDUFA8, NFAM1, OTULINL, REG3G, MPO, OXCT1, NME2, TM7SF2, PLOD1, KIR2DL5A, KIRREL1, IFI44L, MXRA5, TAAR5, TAC4, TMEM106C, LRP5, MMP25, OR10H2, MUC21, IL17RA, INMT, SPATA31A7, IER3IP1, SPEM1, LEO1, TRH, GOLGA6L1, IKZF3, LIM2, DYSF, EXT2, EPB41L5, MMP15, FPR1, FBLN1, PALM2AKAP2, MAF, MMP2, MX2, DNAAF1, UBTD1, EIF5B, GPBAR1, MYO1C, RGS4, C20orf141, MCM4, RFPL3, PRDX4, IRAG2, FKBP10, ASGR2, FLNC, SOST, EFNB2, ERAP2, PLK1, OR2AT4, AGAP2, CD79B, CST7, BCAR3, CCT8L2, KIR2DL2, CERCAM, GPR50, ADCY7, TMEM273, PSTPIP1, APOBEC3A, S100A16, ADIRF, IGF1, CCT2, TRA, FOXD4L6, IGF2BP3, PRC1, TLR1, VCAN, TBXAS1, TMEM98, P3H4, BTN1A1, DLG5, KRTAP17-1, ADAMTS2, OR56A1, PTX3, RASA4, IDH1, XCL1, MYCL, LRRFIP2, HBD, MYH14, F2R, TLN2, NR2F2, DHCR7, RIPK3, TK1, MYD88, EPHB4, SLC9D1, ADRA1B, OR9I1, PTAFR, RAB20, HYAL2, CIDEB, PROC, BCL2L2, SELENOM, LAMA1, KIF7, OR2T35, KCNMB1, LPAR2, EVC, FADS2, C1orf162, ADAM8, ACP4, ADAP2, UBE2C, TCL1A, ALOX5AP, UTP3, GCH1, C1QA, IGDCC3, CLEC12A, GPA33, SCRT1, PDGFB, ISLR, CBX1, DHCR24, KIR2DL4, PNMA1, WNT10A, SCRN1, CNOT12, SLC31A2, GIMAP8, ANGPTL2, PDIA5, CPNE7, CDSN, CD36, ISG20, TSPAN9, WNT9B, CD6, SLA, KRTAP3-1, IMPA2, ICAM2, ABI3BP, TRIB1, BPI, FOXH1, ECI2, F7, SUGCT, CSF3R, ODAD1, COPB2, KRTAP20-3, CD300E, IGSF3, ALOX15, CCDC33, RUNX1T1, TMEM190, CELA3A, OSM, C1QTNF5, BGN, NBL1, CALD1, GAGE4, PLB1, ACTG2, HCAR3, IGF2BP2, LYPD4, TMC4, PITX1, ARHGAP17, COL6A1, LMNA, CUL4B, LAMB2

Column: supplementary_tables_mjz025.xlsx-Table_S8-Table_S8_The_top_19_significantly_altered_genes_according_to_their_degrees
Caption: Click here for additional data file
Genes (18): CAV1, MMP2, LAMB2, HLA-DQB1, ZBTB16, LAMA1, FGR, STMN1, DOCK2, GZMB, COL5A1, CSF3R, SCD, CRK, DHCR7, FCGR2B, CDK4, CD86

Column: supplementary_tables_mjz025.xlsx-Table_S9-Table_S9_IPA_biomarker_filter; supplementary_tables_mjz025.xlsx-Table_S9-Unnamed_5
Caption: Click here for additional data file
Genes (10): CRK, CD86, PLAT, CDK4, MMP2, CAV1, FCGR2B, CSF3R, HLA-DQB1, ZBTB16
